Paper: PMC9987421
Gene lists read by software from the paper's tables and supplementary files (Rummagene). Names were converted to human gene symbols, whatever the organism studied; row order is not kept.

Column: fendo-14-1122047.nxml--Gene; Table_3.docx-0-Unnamed_0
Caption: observed 112 overlapping DEGs and DMR genes, of which 14 were promoter-related genes ( **Table 3**)  Overlapped genes of DEGs and promoter related DMR genesAJAP1APOBCOL1A1FOXA1MIXL1MYCNOXCT2RHODLAMA5-AS1LOC100134868LOC102723672LOC102723828PAX8-AS1UMODL1-AS1
Genes (8): AJAP1 MIXL1 COL1A1 MYCN FOXA1 RHOD OXCT2 APOB
